Paper: PMC10652331
Gene lists read by software from the paper's tables and supplementary files (Rummagene). Names were converted to human gene symbols, whatever the organism studied; row order is not kept.

Column: ddad063.nxml--Upregulated_in_S621G
Caption: number of the largest fold changes in ubiquitinated proteins in the CCNFS621G motor neurons (**Table 1**)  Top 30-fold changes from CCNF S621GUbiquitylated proteinMYH3COL12A1COL14A1COL3A1RRBP1COL1A1CKMCOL6A2KBTBD10LOXL2MYLPFC4A;C4BLEPRE1P4HA2EML4PDLIM7MESTMYH8DESENO3NID1TAGLNUNC45BMYL1SEPT5ACTN2VWA1LAMB2COL16A1
Genes (30): ABAT AFDN ATAT1 BCCIP BIRC6 BTBD17 CTNNA2 CTNND2 DCTN1 DDR1 EDC4 ENO2 EPB41L1 GAP43 GNG2 GNL1 GSK3B INA ITSN1 KIF21A MAP6 MTCL3 NEBL NPTX1 PRKAR2B PRPF38A SCRIB SEPTIN3 STMN2 STXBP1

Column: ddad063.nxml--Unnamed_5
Genes (28): ACTN2 CKM COL12A1 COL14A1 COL16A1 COL1A1 COL3A1 COL6A2 DES EML4 ENO3 KLHL41 LAMB2 LOXL2 MEST MYH3 MYH8 MYL1 MYL11 NID1 P3H1 P4HA2 PDLIM7 RRBP1 SEPTIN5 TAGLN UNC45B VWA1
